Paper: PMC4093042
Gene lists read by software from the paper's tables and supplementary files (Rummagene). Names were converted to human gene symbols, whatever the organism studied; row order is not kept.

Column: ajas-25-11-1521-5.pdf-3-Unnamed_0
Genes (8): ABCD2, SNRPF, AMDHD1, PARP14, DRAM1, IL22, UPK1B, MAGEF1
